Paper: PMC10005453
Gene lists read by software from the paper's tables and supplementary files (Rummagene). Names were converted to human gene symbols, whatever the organism studied; row order is not kept.

Column: plants-12-01120.nxml--Target_Gene
Genes (42): AKT1, ALB, APP, BCL2L1, CASP8, CTNNB1, CXCR4, EGFR, ESR1, F2, F3, FGF2, HIF1A, ICAM1, IL2, IL6, ITGB2, JAK2, KDR, MMP1, MMP2, MMP3, MMP9, MTOR, NFKB1, NOS3, PDGFRA, PDGFRB, PIK3CA, PIK3CG, PLG, PPARG, PTGS2, PTPN11, SERPINE1, SRC, STAT3, SYK, TLR4, TNF, VCAM1, VEGFA
